Paper: PMC2856703
Gene lists read by software from the paper's tables and supplementary files (Rummagene). Names were converted to human gene symbols, whatever the organism studied; row order is not kept.

Column: v1.xml-Table_4-Gene_Symbol
Genes (5): EDEM2, GSS, MYH7B, PROCR, TRPC4AP
